Paper: PMC8960884
Gene lists read by software from the paper's tables and supplementary files (Rummagene). Names were converted to human gene symbols, whatever the organism studied; row order is not kept.

Column: main.nxml--Unnamed_0
Caption: including IL-1β (rho= 0.2593, p<0.0001), MCP-1 (rho= 0.2377, p<0.0001), and IL-17A (rho= 0.1225, p=0.0216) (**Tables 2**)  Spearman rank correlation of plasma TILRR protein level with plasma inflammatory cytokines/chemokinesTILRRIFNγIL-6GM-CSFIL-1βMCP-1MIP-1αMIP-1βIL-10IP-10IL-17A
Genes (6): CCL2, CXCL10, FREM1, IL10, IL17A, IL6
